Paper: PMC5567234 (part 3 of 3)
Source: Rummagene, which extracts columns of genes from supplementary tables. Genes are given as human symbols even where the study used another organism, and not in the table's order.

Column: 41598_2017_9299_MOESM4_ESM.xls-Table_S4-Unnamed_1
Caption: Supplemental Dataset 1
Genes (1835): A4GALT, AANAT, ABCA1, ABCA2, ABCB6, ABCC5, ABCC8, ABCC9, ABCD2, ABCF3, ABCG1, ABCG2, ABHD3, ABL2, ABLIM2, ABR, ACAA2, ACACB, ACAD8, ACAD9, ACADL, ACADS, ACADSB, ACAT1, ACE, ACKR3, ACO2, ACOT11, ACOT13, ACOT9, ACSF3, ACSL1, ACSS1, ACSS2, ACSS3, ACTC1, ACTG2, ACTN2, ACVR1C, ACVR2B, ACYP1, ACYP2, ADAM11, ADAM12, ADAM19, ADAM33, ADAMTS10, ADAMTS13, ADAMTS15, ADAMTS19, ADAMTS2, ADAMTS20, ADAMTS5, ADAMTS9, ADAMTSL2, ADCY2, ADCY3, ADCY5, ADCY9, ADCYAP1R1, ADGRA1, ADGRA2, ADGRB2, ADGRG1, ADGRL4, ADHFE1, ADIPOQ, ADORA2A, ADPRHL1, ADRA1B, ADRA1D, ADRA2C, ADSL, ADSS1, AFAP1L1, AFF3, AFG1L, AFG3L2, AGL, AGPAT3, AGPAT4, AGPAT5, AGTPBP1, AGTR2, AIF1L, AIFM1, AK1, AK3, AKAP1, AKAP12, AKAP7, AKR1D1, AKT3, ALDH5A1, ALDH6A1, ALKBH5, ALPK3, AMER3, AMH, AMPD3, AMY1A, ANG, ANGPT2, ANGPT4, ANGPTL2, ANKH, ANKRD1, ANKRD10, ANKRD13B, ANKRD28, ANKRD50, ANO5, ANO6, ANOS1, ANPEP, ANTXR2, AP3B2, APBB2, APLNR, APOA1, APOLD1, APOO, AQP1, AQP4, AR, ARAP3, ARHGAP18, ARHGAP22, ARHGAP31, ARHGAP45, ARHGDIB, ARHGEF17, ARHGEF6, ARMC7, ARMC8, ARPC1B, ARPP21, ARRDC2, ARSH, ART1, ARVCF, ASB11, ASB12, ASB2, ASB5, ASXL3, ATN1, ATP10D, ATP1B4, ATP2A3, ATP2B2, ATP5F1A, ATP5F1C, ATP5MC3, ATP5MF, ATP5MK, ATP5PB, ATP5PD, ATP5PF, ATP6V0A1, ATP6V1D, ATP8B2, ATRN, AUH, AZIN1, AZIN2, B2M, B3GALT1, B3GAT1, B3GLCT, B4GALNT3, B4GALT3, BAG4, BAHCC1, BANK1, BBOX1, BBS2, BBS5, BCAS1, BCKDHB, BCO1, BCORL1, BEND3, BIN1, BMF, BMP3, BMP4, BMP5, BMPER, BMPR1B, BPGM, BRPF3, BSG, C10orf71, C11orf87, C17orf58, C1QA, C1QB, C1QBP, C1QTNF1, C1QTNF2, C1QTNF5, C1QTNF7, C1orf74, C7orf25, CA13, CA2, CA4, CA8, CABLES2, CABP1, CACHD1, CACNA1C, CACNA1G, CACNA1H, CACNA1S, CACNA2D1, CACNB1, CADM1, CADM3, CALCRL, CALHM5, CAMK2A, CAMK2G, CAMK4, CAND2, CAPN3, CAPN6, CARD11, CARD19, CARMIL1, CASKIN1, CAV1, CAV2, CAVIN1, CAVIN4, CBFA2T2, CBFA2T3, CBX7, CCBE1, CCDC127, CCDC43, CCDC50, CCDC69, CCDC85A, CCDC88C, CCM2L, CD151, CD2, CD200, CD28, CD320, CD34, CD36, CD93, CD99L2, CDC42BPA, CDH11, CDH13, CDH4, CDH5, CDK14, CDK2AP1, CDK5RAP1, CDKL5, CDO1, CDON, CDR2L, CECR2, CELF2, CEMIP2, CEP170, CERK, CERS1, CFAP251, CFD, CFL2, CHCHD10, CHCHD2, CHCHD3, CHD6, CHMP7, CHN1, CHODL, CHORDC1, CHP1, CHPT1, CHRD, CHRNA5, CHRNA6, CHST10, CHST12, CHST15, CHST2, CIB2, CILP, CISD1, CISD3, CISH, CITED2, CKMT2, CLASP1, CLCN1, CLCN6, CLDN19, CLEC3B, CLIP4, CLMP, CLPX, CLTCL1, CLUH, CLYBL, CMTM6, CMTM7, CMTM8, CMYA5, CNKSR2, CNNM2, CNTFR, CNTNAP1, COG1, COL11A1, COL13A1, COL15A1, COL19A1, COL20A1, COL24A1, COL25A1, COL28A1, COL4A4, COL4A6, COL5A1, COL6A1, COL8A1, COLEC11, COLEC12, COLQ, COQ10B, COQ3, COQ6, COQ7, COQ8A, COQ9, CORO2B, CORO6, COTL1, COX10, COX4I1, COX5A, COX6A1, COX6C, COX7A2L, COX7C, COXFA4, CPAMD8, CPEB3, CPN1, CPQ, CPT1A, CPT2, CRACR2B, CRAT, CRHR2, CRIM1, CRISPLD1, CRLS1, CRPPA, CRTAP, CRTC1, CRY1, CSF1R, CSMD2, CSNK2A2, CSPG4, CTDSP1, CTNNA3, CTNNAL1, CTSC, CTSD, CTSO, CTTNBP2, CUBN, CUEDC1, CXCR4, CXXC5, CYB5D2, CYBRD1, CYFIP2, CYGB, CYP1B1, CYP2R1, CYP2U1, CYTH4, CYYR1, CZIB, DAB2, DACH1, DACT1, DAG1, DBT, DCAF6, DCHS1, DCLK2, DCUN1D2, DDO, DECR1, DENND1A, DENND2A, DENND5A, DENND5B, DEPDC7, DEPTOR, DES, DGCR6, DGKD, DHRS11, DHRS7B, DIP2C, DIPK1A, DIPK2A, DIPK2B, DIRAS2, DISP1, DISP3, DKK3, DLAT, DLC1, DLD, DLK1, DLL4, DLST, DMD, DMGDH, DNAAF9, DNAJA1, DNAJB5, DNAJC18, DNAJC28, DNAJC7, DNAL1, DNASE1L3, DNM3, DNMT3A, DOCK10, DOCK11, DOK5, DOK7, DPF3, DPH3, DPP4, DRC11, DRP2, DSEL, DTNA, DTWD1, DUSP10, DUSP15, DUSP22, DUSP3, DYNLL2, DYRK3, DYSF, EBF1, EBF2, EBF3, ECHDC3, ECHS1, ECI1, ECPAS, ECRG4, EDA, EDIL3, EDN1, EDNRA, EDNRB, EDRF1, EEF2K, EEPD1, EFCC1, EFEMP1, EGF, EGFL7, EGFLAM, EGLN1, EI24, EIF1B, EIF4E3, EIF4EBP1, ELF2, ELK3, ELMO1, ELN, EMCN, EMID1, EMILIN3, EML1, ENG, ENOX1, ENPP1, ENPP3, ENPP4, ENTPD1, ENTPD2, ENTREP1, ENTREP2, EPB41L3, EPB42, EPDR1, EPHA3, EPHA5, EPHB1, EPHX2, ERAL1, ERBB4, ERCC6L2, ERG, ESAM, ESRRB, ESRRG, ETFA, ETFDH, ETNPPL, ETS1, ETV5, EVA1B, EXOC3L1, EXTL3, EYA1, EYA2, EYA4, F13A1, FABP4, FABP5, FADS2, FAHD1, FAM110B, FAM110D, FAM117A, FAM124B, FAM13B, FAM162A, FAM167A, FAM177A1, FAM180B, FAM20A, FAM217B, FAM219A, FAM53B, FAM78A, FARP1, FAT1, FAT4, FBLN2, FBLN5, FBP2, FBXL7, FBXO30, FBXO40, FBXW4, FBXW7, FCRL2, FEM1A, FEM1C, FERMT2, FEZ1, FGD5, FGF1, FGF12, FGF13, FGF14, FGF16, FGF18, FGFR1, FGFR4, FH, FHIP1B, FHIP2A, FHL1, FHL3, FHL5, FHOD1, FHOD3, FIBIN, FILIP1, FKBP1B, FKBP3, FKBP9, FLI1, FLII, FLRT2, FLT1, FLT4, FMO3, FMOD, FN3K, FNDC3B, FNDC4, FNDC5, FNIP1, FOLH1, FOS, FOXD1, FOXO3, FOXO6, FOXRED1, FOXRED2, FREM1, FRMD3, FRMPD3, FRS3, FRZB, FSCN1, FSD1L, FUNDC1, FUNDC2, FXR1, FXYD6, FYCO1, FZD1, FZD2, FZD8, G0S2, GAB3, GAD2, GADL1, GAL, GAL3ST1, GALNT15, GALNT17, GALNT18, GAMT, GASK1B, GATA2, GATM, GBGT1, GCSH, GDA, GDNF, GDPD5, GFM1, GFRA2, GGT5, GGT7, GHITM, GJA5, GJC2, GKAP1, GLDC, GLDN, GLI2, GLIPR2, GLRX, GLRX5, GLUL, GM2A, GMPR, GNAI1, GNAO1, GNB4, GNGT2, GOLM1, GOT1, GOT2, GPAM, GPAT4, GPC4, GPM6B, GPR146, GPR155, GPR162, GPR171, GPR20, GPR39, GPR50, GPR63, GPRC5B, GRAMD1B, GRAMD4, GRB10, GRB14, GRHPR, GRIN2C, GRK3, GRK5, GRM4, GSE1, GSN, GSTK1, GSTT1, GTF2IRD1, GUCY1A1, GUCY1A2, GUCY1B1, GULP1, GYG1, GYPC, HACD1, HADH, HADHA, HADHB, HBE1, HBG2, HCCS, HDAC9, HDDC2, HDHD2, HDHD5, HEBP2, HECTD2, HECW2, HEG1, HEPACAM, HERC2, HEY1, HEYL, HHATL, HHEX, HHIPL1, HHIPL2, HIBADH, HIC1, HINT2, HINT3, HIP1, HIPK2, HIPK3, HLCS, HLX, HMOX1, HNMT, HOMER3, HOXA3, HOXB3, HOXB4, HOXD3, HPD, HPSE2, HRH1, HS3ST1, HS6ST2, HSCB, HSDL2, HSPA12A, HSPA9, HSPB1, HSPB3, HSPB7, HSPB8, HTR7, HTRA1, HTRA3, HUNK, IBA57, IDE, IDH2, IDH3A, IFFO1, IFI30, IFITM10, IFNAR1, IFNGR1, IGDCC4, IGF2, IGFBP3, IGFBP5, IGFBP7, IGFN1, IGSF21, IGSF9B, IL15, IL1RAPL2, IL34, ILDR2, IMMT, IMPG2, ING3, INHBA, INKA2, INPP5D, INSYN1, IP6K3, IPO13, IPO8, IQCJ-SCHIP1, IQUB, IRF2BP2, IRS1, ISCA1, ISCA2, ISCU, ITGA4, ITGA9, ITGB1, ITGB1BP2, ITGBL1, ITIH5, ITM2C, ITPKB, ITPRIP, ITSN1, JADE1, JAM2, JAM3, JCAD, JPH1, JPH2, JPH3, KANK3, KANK4, KBTBD12, KCNA2, KCNB1, KCND3, KCNE4, KCNH2, KCNH6, KCNH7, KCNJ2, KCNJ5, KCNJ8, KCNK15, KCNK2, KCNQ3, KCNQ4, KCNQ5, KCTD12, KDR, KEL, KGD4, KHDRBS3, KIAA1755, KIAA1958, KIF1B, KIRREL1, KITLG, KLF15, KLF2, KLF7, KLHDC10, KLHDC2, KLHDC3, KLHDC8A, KLHL21, KLHL22, KLHL23, KLHL24, KLHL29, KLHL30, KLHL31, KLHL38, KLHL6, L3MBTL3, LACTBL1, LAMA2, LAMA4, LAMB1, LAMB2, LAMC3, LAPTM4B, LAPTM5, LARGE1, LARP6, LARS2, LCAT, LDB2, LDB3, LDHA, LDHB, LDHD, LFNG, LGALS1, LHFPL5, LHX6, LIFR, LIMCH1, LIMD2, LIMS2, LIN7A, LINGO1, LMNA, LMOD1, LMOD3, LNPEP, LNPK, LOX, LOXL1, LOXL2, LPAR4, LPGAT1, LPL, LRFN5, LRIG1, LRP11, LRP3, LRPPRC, LRRC32, LRRC38, LRRC3B, LRRC3C, LRRC75A, LRRFIP1, LRRTM4, LSAMP, LTBP2, LURAP1, LVRN, LY86, LYPLA1, LZTS2, MACIR, MAD2L2, MAGI2, MAK, MALT1, MAMDC2, MAN1C1, MAP1A, MAP2K6, MAP3K15, MAP7D1, MAP7D3, MAP9, MAPK8IP1, MAPK8IP3, MAPKAPK2, MAPRE2, MAPT, MARF1, MAST3, MAT1A, MAVS, MB, MB21D2, MBP, MC5R, MCAM, MCCC2, MCF2, MCF2L, MCRIP2, MCU, MDGA2, MDH1, MDH2, ME3, MECOM, MED20, MEF2A, MEF2C, MEF2D, MEGF10, MEOX2, MERTK, METAP1D, METRN, METTL22, METTL27, MFGE8, MFN1, MFN2, MFSD2B, MGP, MIA3, MICAL3, MICU3, MIEF2, MIEN1, MIGA2, MIPEP, MISP, MITF, MKNK2, MLF1, MLIP, MLLT6, MLST8, MMD, MMD2, MME, MMEL1, MMP17, MMP2, MMRN2, MMUT, MORN3, MOSPD1, MPC1, MPC2, MPDZ, MPP1, MPPED1, MRAS, MRC2, MRM1, MRPL10, MRPL15, MRPL2, MRPL32, MRPL37, MRPL40, MRPS18A, MRPS2, MRPS22, MRPS31, MRPS35, MRPS5, MRS2, MRTFA, MSC, MSI2, MSMB, MSRA, MSRB1, MSRB3, MSTN, MT-ND3, MT-ND6, MTCL1, MTCL2, MTERF3, MTFR1L, MTHFD1L, MTHFR, MTHFSD, MTSS2, MTURN, MTX2, MUSK, MUSTN1, MVB12B, MXRA5, MXRA7, MYBPC1, MYBPH, MYCT1, MYL1, MYL9, MYLIP, MYLK, MYLK2, MYO16, MYO1B, MYO9A, MYOC, MYOCD, MYOM1, MYOM2, MYOZ1, MYOZ2, MYOZ3, MYPN, MYRF, MZT1, N4BP2L1, NAA20, NAAA, NAALAD2, NALCN, NARF, NAV1, NAV3, NCALD, NCAM1, NCEH1, NCF4, NDRG4, NDUFA10, NDUFA12, NDUFA2, NDUFA8, NDUFA9, NDUFAB1, NDUFB10, NDUFB3, NDUFB4, NDUFB5, NDUFB6, NDUFB9, NDUFC2, NDUFS1, NDUFS3, NDUFS4, NDUFS5, NDUFS6, NDUFS7, NDUFS8, NDUFV1, NDUFV2, NDUFV3, NECAB3, NECTIN3, NEFL, NEK9, NES, NEURL1B, NEURL2, NEXN, NFASC, NFATC1, NFS1, NFYC, NICOL1, NID1, NID2, NIPSNAP2, NIT1, NKAIN4, NKD1, NLGN3, NLGN4X, NLRC5, NMD3, NMNAT3, NMRK2, NNT, NODAL, NOL4L, NOS1, NOVA1, NOX4, NPAS3, NPC2, NPDC1, NPFFR1, NPL, NPR2, NPRL3, NPTX1, NPTX2, NQO2, NR2F1, NR2F2, NR3C1, NR4A3, NRAP, NREP, NRG1, NRGN, NRN1, NRP1, NRP2, NRSN1, NSUN3, NT5C1A, NT5C3A, NT5DC2, NT5DC3, NTMT2, NTN4, NTNG2, NTRK3, NUAK1, NUDT14, NUDT19, NUDT3, NXPH2, OBSCN, OBSL1, OFD1, OGDH, OGT, OLFM1, OLFM3, OLFML2B, OPTN, ORAI1, ORMDL3, OSBP2, OSBPL1A, OSR2, OTOA, OTUD1, OTUD7A, P2RX1, P2RX5, P2RY11, P2RY2, PABPC1L, PAG1, PAK5, PALD1, PALM2AKAP2, PAMR1, PANX1, PAPPA, PARS2, PARVB, PARVG, PCCA, PCCB, PCDH18, PCDH7, PCDHA11, PCDHGC3, PCMT1, PCMTD1, PCMTD2, PCOLCE2, PCSK1, PCSK2, PCTP, PCYOX1, PDE1A, PDE3B, PDE4C, PDE5A, PDE7B, PDE8A, PDE9A, PDGFA, PDGFB, PDGFD, PDGFRA, PDGFRB, PDHA1, PDHB, PDHX, PDK1, PDK3, PDK4, PDLIM3, PDP1, PDPR, PDRG1, PDSS2, PDZD2, PDZRN3, PEAR1, PECAM1, PENK, PERM1, PGAM1, PGF, PGK1, PGM2L1, PGM5, PHACTR2, PHB1, PHKB, PHKG1, PHLDB1, PHOSPHO1, PHTF2, PHYH, PI16, PID1, PINK1, PINLYP, PIP4K2A, PIP4K2B, PIP5K1B, PIP5K1C, PISD, PITPNM2, PKD1, PKD2, PKD2L2, PKDCC, PKIA, PKM, PKN3, PKNOX1, PKNOX2, PLA1A, PLA2G6, PLA2R1, PLAAT1, PLAG1, PLAGL1, PLAT, PLCB1, PLCB2, PLCG2, PLCL1, PLCL2, PLEKHF1, PLEKHG1, PLEKHH2, PLEKHM2, PLEKHO1, PLN, PLOD1, PLOD2, PLP1, PLPBP, PLPP1, PLPP3, PLXDC1, PLXNA2, PLXNA4, PLXND1, PM20D2, PMP2, PMP22, PMPCA, PNMT, PNOC, PNPLA2, PODN, PODXL, PODXL2, POFUT3, POFUT4, PON2, POPDC1, PPARGC1A, PPARGC1B, PPDPF, PPDPFL, PPIF, PPM1B, PPM1E, PPM1L, PPP1R12B, PPP1R17, PPP1R1C, PPP1R3B, PPP1R3C, PPP1R3D, PPP1R9A, PPP2R3B, PPP2R5A, PPTC7, PRADC1, PRDM11, PRDM16, PRDM4, PRDX3, PRELP, PREX1, PREX2, PRKAA2, PRKACB, PRKAG2, PRKAR1B, PRKAR2A, PRKAR2B, PRKCA, PRKCQ, PRKD1, PRKD3, PRKG1, PRKN, PROCR, PROKR2, PROS1, PRPS2, PRR5L, PRSS12, PRSS35, PSKH1, PTBP2, PTCHD1, PTER, PTGDS, PTGER3, PTGES, PTGES2, PTGR3, PTH1R, PTP4A1, PTP4A2, PTP4A3, PTPN21, PTPN4, PTPRB, PTPRD, PTPRE, PTPRG, PTPRM, PTPRR, PXDN, PXN, PYGO1, QPCT, QRSL1, QSOX2, R3HDM1, RAB11FIP2, RAB12, RAB20, RAB26, RAB29, RAB3IL1, RAB40B, RADIL, RAI2, RALGAPA2, RALY, RAMP1, RAMP2, RAMP3, RANBP3L, RAP1GAP, RAP1GAP2, RAPGEF1, RASA3, RASD2, RASGEF1C, RASGRF2, RASGRP3, RASL12, RASSF2, RASSF8, RBFOX1, RBFOX2, RBM20, RBM24, RBPMS2, RCAN2, RCN1, RCSD1, RD3L, RECK, REEP1, REM1, RERGL, RET, RFESD, RFTN2, RGCC, RGL1, RGMB, RGS18, RGS2, RGS4, RGS5, RGS6, RHD, RHOBTB3, RHOH, RHOJ, RIC8A, RILPL1, RIN3, RIPOR2, RNF123, RNF150, RNF2, RNF207, ROR1, ROR2, RP2, RPAIN, RPAP2, RPH3A, RPL3L, RPS6KA2, RRAD, RRAGD, RSPO1, RSPO2, RSPO3, RTN4IP1, RTN4RL1, RTN4RL2, RUNDC3B, RUNX1T1, RUSC2, RXFP3, RYR3, S100A13, S1PR3, SACS, SAG, SAMD11, SAMD5, SAMM50, SAP30L, SARDH, SBK1, SCARA5, SCARF2, SCN2B, SCN4A, SCN4B, SCO1, SCRN3, SCYL3, SDC3, SDHA, SDHAF3, SDHD, SDK2, SEC14L1, SEC14L5, SEC61A2, SEMA3B, SEMA3C, SEMA5B, SEMA6A, SEMA6B, SENP5, SEPSECS, SERINC5, SERPINH1, SESN1, SETD7, SFRP5, SGCB, SGCD, SGCG, SGK1, SH2B2, SH2B3, SH2D3C, SH3BGR, SH3BP5, SH3RF3, SH3TC1, SHF, SHOX, SHROOM4, SIK2, SIRT3, SIRT4, SIX1, SIX4, SLC13A3, SLC14A1, SLC16A1, SLC16A10, SLC16A3, SLC16A4, SLC16A7, SLC18A2, SLC22A16, SLC22A3, SLC25A20, SLC25A28, SLC25A3, SLC25A30, SLC25A42, SLC2A12, SLC2A3, SLC30A4, SLC37A1, SLC37A4, SLC38A3, SLC38A6, SLC39A3, SLC40A1, SLC41A1, SLC41A3, SLC43A2, SLC44A5, SLC49A4, SLC4A11, SLC4A3, SLC6A1, SLC6A2, SLC7A2, SLC8A1, SLC9A2, SLC9A9, SLCO2B1, SLCO3A1, SLCO5A1, SLIT2, SMAD1, SMARCD3, SMCR8, SMOC2, SMPD1, SMPX, SMTNL2, SMYD5, SNAI1, SNCA, SNCAIP, SNN, SNRK, SNTA1, SNTB1, SNX10, SNX24, SOAT1, SOBP, SOCS3, SOD2, SOX10, SOX18, SOX6, SOX8, SPARC, SPEG, SPOCK3, SPON2, SPRY2, SPRY3, SPTB, SRL, SRPK3, SSH1, SSH2, SSPN, ST3GAL2, ST3GAL5, ST6GAL1, ST6GAL2, ST7, ST8SIA2, ST8SIA4, STAB1, STARD13, STARD8, STAU1, STAU2, STC1, STC2, STK10, STON1, STRIP2, STS, STXBP4, STXBP5L, SUCLA2, SUCLG1, SUPT7L, SUPV3L1, SUSD3, SVEP1, SVIP, SYBU, SYDE2, SYNE1, SYNE2, SYNJ2, SYNM, SYNPO2, SYNPO2L, SYNPR, SYT17, SYT6, SYT9, TACC1, TAFA5, TAGLN, TBC1D1, TBC1D24, TBC1D8, TBX15, TBX18, TBX3, TBXA2R, TCAIM, TCEA3, TCERG1L, TCF15, TCF4, TCIM, TCN2, TEAD4, TECRL, TEK, TENM4, TENT5C, TESK1, TF, TFB1M, TFB2M, TFEB, TFRC, TGFB2, TGFB3, TGFBI, TGFBR2, TGM2, THBS4, THRA, THYN1, TIGAR, TIMM17A, TIMM22, TIMM8A, TIMP2, TINAGL1, TIPE3, TJAP1, TLN1, TLN2, TLNRD1, TLR5, TLR7, TMCC2, TMED5, TMEM100, TMEM117, TMEM120A, TMEM132E, TMEM135, TMEM161A, TMEM177, TMEM182, TMEM204, TMEM220, TMEM229B, TMEM255A, TMEM26, TMEM38A, TMEM47, TMEM52, TMEM64, TMEM65, TMEM70, TMEM82, TMLHE, TMPRSS7, TMSB4X, TMTC1, TMTC2, TNFRSF11B, TNFRSF1B, TNIK, TNMD, TNNC1, TNNC2, TNNI2, TNNT2, TNNT3, TNRC6A, TNRC6C, TOGARAM2, TOX3, TPD52L1, TPI1, TPM1, TPP1, TRABD2A, TRAK1, TRAK2, TRAP1, TREML2, TRIL, TRIM2, TRIM23, TRIM63, TRIM71, TRNAU1AP, TRPC6, TRPV2, TSHZ1, TSHZ2, TSHZ3, TSPAN2, TSPAN32, TSPAN4, TSPO2, TTBK1, TTC17, TTC29, TTLL7, TTLL9, TTYH2, TUBAL3, TULP4, TUSC3, TWF1, TXNRD3, UAP1L1, UBE2D1, UCKL1, UGP2, UHRF2, ULK2, UNC13C, UNC5A, UPB1, UQCR10, UQCR11, UQCRC1, UQCRC2, UQCRH, USP13, USP19, USP2, USP28, UXS1, VAPA, VCAM1, VDAC2, VEGFA, VEGFD, VGLL3, VIL1, VIM, VIP, VIPR2, VPS13C, VPS26C, VRK3, VWA1, VWA8, VWF, WASF3, WDR91, WFDC1, WHAMM, WIPF1, WIPF3, WNK4, WNT5B, WSCD1, WSCD2, WT1, XPR1, YBX3, ZBTB16, ZBTB18, ZBTB20, ZBTB25, ZBTB37, ZBTB40, ZBTB46, ZBTB47, ZCCHC24, ZDHHC14, ZDHHC2, ZDHHC8, ZEB1, ZEB2, ZFAND5, ZFHX3, ZMAT4, ZMYM3, ZNF106, ZNF366, ZNF385B, ZNF385C, ZNF385D, ZNF423, ZNF521, ZNF536, ZNF592, ZSWIM5

Column: 41598_2017_9299_MOESM4_ESM.xls-Table_S4-Unnamed_6
Caption: Supplemental Dataset 1
Genes (1717): AACS, ABCA7, ABCB9, ABCC4, ABCD3, ABHD2, ABI1, ABLIM1, ABLIM3, ABRACL, ABTB2, ABTB3, ACAP2, ACAP3, ACAT2, ACO1, ACOX1, ACP3, ACSF2, ACSL3, ACTG1, ACTN1, ACTR2, ACTR3, ADAM10, ADAM17, ADAM23, ADARB1, ADCY7, ADGRL3, ADH6, ADSS2, AEBP2, AFDN, AFF1, AFTPH, AGAP3, AGBL1, AGPS, AGTRAP, AIG1, AK4, AKAP13, ALCAM, ALDH18A1, ALDH1A1, ALDH1A3, ALDH3A2, ALG11, ALOX5, ALPK1, ALPL, ALYREF, AMMECR1, AMOT, ANAPC5, ANKDD1B, ANKIB1, ANKK1, ANKRD22, ANKRD29, ANKRD44, ANKRD6, ANLN, ANO1, ANP32B, ANXA4, ANXA5, ANXA7, AP1AR, APRT, AQP3, AQR, ARAP2, ARC, AREG, ARF1, ARF6, ARFGAP3, ARFGEF3, ARFIP1, ARHGAP10, ARHGAP12, ARHGAP27, ARHGAP40, ARHGAP44, ARHGAP5, ARHGEF28, ARHGEF4, ARHGEF5, ARHGEF9, ARID3A, ARID3B, ARID3C, ARID4A, ARID4B, ARID5B, ARL11, ARL4A, ARL4C, ARL6, ARNT2, ARPC1A, ARPC3, ARPC4, ARPC5, ARPC5L, ARRDC1, ARRDC3, ARRDC4, ARSI, ASAP2, ASB9, ASCC3, ASNS, ASPM, ASS1, ATAD5, ATG4B, ATIC, ATL1, ATOSA, ATP11A, ATP13A3, ATP13A4, ATP1B3, ATP2C1, ATP2C2, ATP8B1, ATP9A, ATRIP, AUTS2, B3GALNT2, B3GNT2, B3GNT5, B3GNT7, B4GALT4, B4GALT5, BACH1, BAHD1, BAIAP2, BAIAP2L1, BAMBI, BARD1, BARX1, BASP1, BAZ1A, BBS4, BCAP29, BCAR3, BCAS3, BCL11A, BCL2L1, BCL2L15, BDNF, BDP1, BEND7, BIRC2, BIRC5, BLMH, BLNK, BLVRA, BMP2, BMP2K, BMP6, BMP7, BMPR1A, BMS1, BORA, BRCA1, BRWD3, BSPRY, BTG1, BUB1, BUB1B, C1D, C1S, C1orf116, C1orf159, C1orf198, C2CD2, C3orf52, C6orf132, C6orf52, C9orf72, C9orf85, CAB39, CABLES1, CAD, CALML3, CAMK1G, CAMKK1, CAMSAP2, CAMTA1, CAND1, CAP1, CAPN13, CAPN14, CAPN15, CAPN5, CAPN7, CAPN9, CAPSL, CARD10, CARS1, CASK, CASP10, CASP6, CASP8, CAST, CASTOR1, CBR1, CBX4, CCDC13, CCDC137, CCDC149, CCDC28A, CCDC6, CCDC92, CCL20, CCNA2, CCNB2, CCNB3, CCNC, CCNF, CCNG2, CCNJ, CCR7, CCSAP, CCSER1, CCT2, CD101, CD109, CD2AP, CD44, CD47, CD80, CD82, CD9, CDA, CDC42BPB, CDC42EP4, CDC6, CDC7, CDCA2, CDCA3, CDCA7L, CDCP1, CDH1, CDH3, CDK1, CDK3, CDK5RAP3, CDKN1A, CDS1, CDT1, CELSR1, CENPC, CENPF, CENPH, CENPI, CENPK, CENPN, CENPQ, CENPW, CEP170B, CERS3, CERS6, CGN, CGNL1, CH25H, CHAF1A, CHAT, CHD7, CHGA, CHIA, CHIC2, CHKA, CHL1, CHMP1A, CHMP1B, CHMP2B, CHMP4B, CHMP4C, CHMP5, CHN2, CHST13, CHSY1, CHTF18, CHTF8, CIB1, CIDEA, CIP2A, CITED4, CKAP2, CKS1B, CLCA2, CLCN3, CLDN1, CLDN4, CLEC16A, CLIC3, CLIC4, CLIC5, CLINT1, CLN6, CLN8, CLSPN, CMAS, CMPK1, CNDP2, CNKSR3, CNN2, CNOT12, CNTRL, COBLL1, COL17A1, COL7A1, COPE, CORO1B, COX7A2, COXFA4L3, CPEB2, CPNE2, CPNE3, CPNE8, CPOX, CR1L, CRABP2, CRACDL, CRACR2A, CRISP1, CRK, CRNN, CROT, CRYBG2, CRYL1, CSNK1A1, CSNK1G1, CSRP2, CSTA, CTBS, CTH, CTNNA1, CTNNB1, CTNNBIP1, CTNND1, CTSE, CTSV, CTTN, CTTNBP2NL, CUEDC2, CUX1, CWH43, CXCL8, CYB561, CYB5A, CYB5B, CYB5R2, CYFIP1, CYP24A1, CYP4V2, CYP51A1, CYRIB, DAAM1, DAPK1, DBI, DCAF12, DCBLD1, DCLRE1A, DCUN1D3, DDI2, DDX24, DDX50, DECR2, DENND11, DENND2B, DENND2D, DENND3, DEPDC1, DEPDC1B, DGCR2, DGKK, DGKQ, DHCR24, DHCR7, DIAPH1, DIAPH3, DIO2, DKC1, DLG2, DLG3, DLX3, DLX5, DMRT1, DMRT2, DNA2, DNASE2, DNMT3B, DNTT, DOCK9, DOP1B, DPYD, DRAXIN, DSCC1, DSG2, DSP, DSTN, DUSP14, DUSP16, DUSP4, DUSP5, DUSP7, DYNLL1, DYNLT1, E2F1, E2F2, E2F3, E2F7, E2F8, EAF2, EBP, ECT2, EDA2R, EDEM1, EDEM3, EFHC1, EFHD1, EFNA5, EGFR, EGLN3, EHF, EHHADH, EIF2AK3, EIF2B5, EIF5A2, ELF1, ELF3, ELF5, ELMO3, ELOVL1, ELOVL6, ELOVL7, EMP1, EMP2, ENDOD1, ENPP6, ENTPD3, ENTPD6, EPB41, EPB41L1, EPB41L4A, EPB41L4B, EPB41L5, EPCAM, EPGN, EPHA1, EPHA4, EPHA7, EPHB2, EPHB3, ERBB2, EREG, ERI2, ERLIN1, ERMP1, ERN2, ERO1A, ERP29, ERRFI1, ESRP1, ESRP2, ETNK1, ETS2, ETV3, ETV4, EXO1, EXOC2, EXOC3, EXOC5, EXOC8, EXOSC3, EXPH5, EZH2, EZR, F2RL1, F3, FA2H, FAABTP, FAM107B, FAM110A, FAM110C, FAM117B, FAM135A, FAM20C, FAM3B, FAM3C, FAM3D, FAM43A, FAM76A, FAM76B, FANCE, FANCI, FAR1, FARP2, FASLG, FASN, FAT2, FAXC, FBP1, FBXL5, FBXO25, FBXO34, FBXO8, FDFT1, FER, FERMT1, FGD4, FGD6, FGF22, FGFBP1, FGFR2, FGFR3, FHDC1, FHIP1A, FIG4, FLNB, FLVCR2, FMN1, FOSL2, FOXM1, FOXN2, FOXP1, FOXP4, FPGT, FRK, FRMD1, FRMD4B, FRMD6, FSAF1, FUCA2, FURIN, FYTTD1, FZD10, FZD3, FZD6, G2E3, GAK, GAL3ST2, GALC, GALM, GALNT1, GALNT12, GALNT3, GALNT9, GAN, GAPVD1, GAR1, GAREM1, GART, GBA2, GCC2, GCLC, GCLM, GCNA, GCNT1, GCNT3, GDI2, GDPD2, GFOD1, GFUS, GGH, GID4, GINS2, GJA1, GJB6, GK5, GMDS, GMNN, GNA11, GNA13, GNAT3, GNB1, GNE, GNG10, GNG12, GNG4, GNG5, GNL3, GOLGA4, GP1BB, GPATCH3, GPD1L, GPHB5, GPR137B, GPR137C, GPSM2, GPT2, GPX1, GRAP, GRB7, GRHL1, GRHL2, GRHL3, GRK4, GSG1, GSR, GSTA3, GSTO1, GSTZ1, GTPBP1, GTPBP2, GTSE1, GYG2, H3-3B, HABP4, HACD2, HACD3, HACE1, HAPSTR1, HAT1, HAUS6, HBEGF, HDAC1, HECA, HECW1, HELZ2, HEMK2, HENMT1, HEXB, HGS, HHLA2, HIF1A, HIGD1A, HIVEP2, HJURP, HMGB2, HMGCR, HMGCS1, HNF4G, HNRNPM, HOMER2, HOOK1, HOPX, HPCAL1, HPGD, HPGDS, HPS1, HPS4, HPSE, HS2ST1, HS3ST6, HS6ST3, HSBP1L1, HSD17B12, HSD17B2, HSD17B4, HSD3B2, HSDL1, HSPA4L, HYCC2, HYI, IBTK, ICOSLG, ID2, IDH1, IDNK, IFIH1, IFNGR2, IGF1, IGF2R, IGSF3, IGSF5, IKBKE, IKZF2, IL13RA1, IL18R1, IL1R2, IL20RA, IL20RB, IL22RA1, IL4I1, IL7, ILDR1, IMPA2, INA, INCENP, INF2, ING5, INPP4A, INPP4B, INPP5A, INSIG1, INSIG2, IPMK, IQCB1, IQGAP1, IQGAP2, IRAK2, IRF6, ISM1, ITFG1, ITGA2, ITGB4, ITGB5, ITGB6, ITPK1, ITPRID2, JAG1, JARID2, JMJD1C, JMY, JUP, KANK1, KAZN, KBTBD8, KCNH1, KCNIP1, KCNJ15, KCNJ16, KCNK1, KCNS2, KCTD1, KCTD10, KCTD5, KCTD7, KDF1, KDM1B, KDM3A, KIAA0930, KIAA1143, KIAA1191, KIAA1328, KIAA1671, KIF11, KIF15, KIF18B, KIF20A, KIF21A, KIF23, KIF26A, KIF26B, KIF2C, KIF4A, KIF5B, KIFAP3, KIFBP, KIRREL3, KIT, KLF4, KLF5, KLF6, KLHL25, KNL1, KPNA2, KRAS, KREMEN1, KYNU, LAD1, LAMA3, LAMB3, LAMB4, LAMP3, LANCL1, LAPTM4A, LARP4B, LBH, LBR, LDB1, LDLRAD3, LEMD3, LGALS1, LGALS2, LGALS3, LGALS8, LGMN, LGR4, LIMK2, LIN7B, LIPG, LITAF, LLGL1, LLGL2, LMBR1, LMNB2, LMO4, LMO7, LMTK2, LMX1B, LONRF1, LPAR5, LRATD1, LRATD2, LRBA, LRIG3, LRMDA, LRP12, LRP8, LRR1, LRRC1, LRRC31, LRRC40, LRRC7, LRRC8B, LRRC8D, LRRFIP2, LRRN4, LSS, LYPD6, LYPD6B, LYST, LZTS1, MAB21L4, MACC1, MAD1L1, MAD2L1, MAD2L1BP, MAFK, MAL, MAL2, MALL, MAN1B1, MAN2B2, MAP2K3, MAP3K1, MAP3K2, MAP3K8, MAP4K4, MAP7, MAP7D2, MAPKAPK5, MARK3, MARVELD2, MARVELD3, MASTL, MATK, MATN3, MATN4, MBNL3, MBOAT1, MBOAT2, MCC, MCM2, MCM3, MCM4, MCM5, MCTP2, MDFI, MDN1, ME1, MEAK7, MEGF9, MEIS1, MEIS2, MELK, METRNL, MFSD2A, MFSD6, MGAT4C, MGST1, MGST2, MICALL1, MID1, MIF, MINDY3, MIS12, MKI67, MLF2, MLPH, MMP27, MOCS2, MOV10, MOXD1, MPP7, MPZL1, MPZL2, MRE11, MREG, MSH2, MSLN, MSMO1, MST1R, MSX1, MSX2, MT4, MTAP, MTFR2, MTMR12, MTMR2, MTSS1, MUC13, MUC16, MVD, MXD1, MYADML2, MYB, MYC, MYCL, MYD88, MYH9, MYO10, MYO1E, MYO5A, MYO5C, MYO6, MYRIP, N4BP1, N4BP2, N4BP3, NAA15, NAA25, NAALADL2, NAB1, NADK, NANS, NAP1L1, NASP, NBEAL2, NBL1, NCAPD3, NCAPG, NCAPG2, NCAPH, NCAPH2, NCBP2, NCK2, NCKAP1, NCOA2, NCOA4, NCSTN, NDC80, NDNF, NECTIN1, NEK11, NEK2, NEK5, NET1, NETO2, NEU2, NFE2L2, NFKB1, NFKBIA, NFKBIE, NFKBIZ, NFXL1, NGEF, NHERF1, NHSL1, NHSL3, NIBAN1, NIBAN2, NIPAL1, NIPAL2, NIPAL3, NMRAL1, NOB1, NOC2L, NOD1, NOL6, NOP14, NOP58, NPM3, NQO1, NRBP1, NRCAM, NRG2, NSDHL, NSUN2, NT5C3B, NTF3, NUAK2, NUF2, NUFIP1, NUP37, NUP50, NUP93, NUS1, NUSAP1, NXN, NXT2, OCRL, ODC1, ODF2, OGFOD3, OLFM4, OPN5, ORC1, ORC2, OSBPL10, OSBPL2, OSBPL6, OSBPL8, OSMR, OSTF1, OSTM1, OTULIN, OVOL2, P4HB, PADI1, PAFAH2, PAICS, PAK1, PALMD, PALS1, PAM, PAPSS2, PAQR7, PARD3, PARD6B, PARD6G, PARM1, PARP12, PASK, PATJ, PAWR, PBK, PCBD2, PCDH1, PCDH10, PCSK6, PCSK7, PCYOX1L, PDCD10, PDCD4, PDCD6, PDCD6IP, PDE10A, PDE7A, PDLIM1, PDZD11, PDZK1IP1, PEBP1, PEPD, PERP, PEX11A, PEX11G, PEX16, PEX7, PFKFB4, PGBD5, PGCKA1, PGM2, PGM3, PGRMC1, PHGDH, PHLDA2, PHLPP1, PHYHIPL, PI4K2B, PIF1, PIGA, PIGM, PIGU, PIK3AP1, PIK3CB, PIK3CG, PIM1, PIM3, PIP4P2, PITX1, PITX2, PKP1, PKP2, PKP3, PKP4, PLA2G12A, PLAC8, PLBD1, PLCD1, PLCD3, PLCXD1, PLD1, PLEK2, PLEKHA5, PLEKHA6, PLEKHA7, PLEKHA8, PLEKHF2, PLEKHG5, PLK1, PLK2, PLK3, PLK4, PLPP4, PLS3, PLXNB2, PM20D1, PMEPA1, PMM1, PMM2, PMVK, PNPLA7, PNPLA8, POF1B, POLE, POLE3, POLR3A, POU2F3, PPARA, PPARD, PPAT, PPFIA1, PPFIBP2, PPIA, PPL, PPM1H, PPP1R13B, PPP1R15B, PPP1R36, PPP2CA, PPP2R2B, PPP2R2D, PPP2R5E, PPP4R1, PRDX1, PRELID1, PRELID3A, PRELID3B, PRICKLE2, PRIM2, PRIMA1, PRKCD, PRKCH, PRKCI, PRKG2, PRKX, PRLR, PRMT2IP, PROM2, PROSER2, PRRG1, PRRG4, PSCA, PSD3, PSEN1, PSMG1, PSTPIP2, PTBP1, PTBP3, PTDSS2, PTGER4, PTGFRN, PTK2B, PTK7, PTPN1, PTPN13, PTPN2, PTPN3, PTPRF, PTPRK, PTPRN2, PTS, PWP1, QSOX1, RAB10, RAB11A, RAB11B, RAB11FIP1, RAB11FIP3, RAB11FIP4, RAB18, RAB22A, RAB39A, RAB40C, RAB7B, RAB8A, RABEPK, RABGEF1, RAD18, RAD21L1, RAD50, RAD51, RANBP1, RANGAP1, RAP2C, RARB, RASAL1, RASAL2, RASEF, RASSF6, RASSF7, RASSF9, RB1, RBBP7, RBBP8, RBBP8NL, RBM47, RBMS1, RBP5, RDH10, REL, RELCH, REPS1, RETREG3, RFLNA, RFXAP, RGS12, RGS22, RHBG, RHCG, RHOBTB1, RHOBTB2, RHOC, RHOV, RHPN1, RHPN2, RIDA, RIOK3, RIPK4, RLIM, RNASET2, RND2, RND3, RNF10, RNF138, RNF149, RNF222, RNF223, RNF24, RNF43, RNFT1, RNH1, RNLS, RNMT, RO60, ROBO1, RPIA, RPL10A, RPL13, RPL14, RPL15, RPL18A, RPL22L1, RPL24, RPL26L1, RPL27A, RPL29, RPL3, RPL30, RPL31, RPL32, RPL35, RPL35A, RPL36, RPL37, RPL38, RPL5, RPL8, RPL9, RPLP0, RPS12, RPS15, RPS15A, RPS21, RPS23, RPS24, RPS3, RPS4X, RPS6KA1, RPS6KA5, RPS6KA6, RPS6KL1, RPS7, RPS8, RPUSD1, RRM2, RRP9, RSPRY1, RTKN2, RUBCNL, RUNX1, RUNX3, RWDD1, S100A10, S100A11, S100A16, SACK1A, SACK1B, SACK1C, SACK1F, SACK1G, SACK1H, SACM1L, SALL3, SAMD8, SAP30, SAPCD2, SATB1, SAYSD1, SBF1, SC5D, SCAI, SCAMP2, SCD, SCEL, SCIN, SCNN1A, SCNN1B, SCUBE1, SCUBE2, SCUBE3, SDC1, SDC4, SDCBP, SDCBP2, SDR16C5, SDR42E1, SEC23A, SELENBP1, SELENOI, SEMA3E, SEMA4B, SEMA4D, SERAC1, SERINC2, SERPINA12, SERPINB1, SERPINB10, SERPINB12, SERPINB2, SERPINB6, SERTAD2, SESN3, SFN, SFR1, SFRP1, SFT2D2, SGMS2, SGO1, SGPL1, SGPP2, SH2D4A, SH3BGRL2, SH3BP2, SH3D19, SH3GL1, SH3RF2, SH3YL1, SHCBP1, SHH, SHOC1, SHOC2, SHROOM2, SHROOM3, SIAH2, SIDT1, SIGMAR1, SINHCAF, SIPA1L1, SIPA1L2, SKA2, SLBP, SLC12A4, SLC12A8, SLC16A14, SLC17A5, SLC17A9, SLC1A2, SLC1A3, SLC1A4, SLC20A1, SLC22A23, SLC24A3, SLC25A13, SLC25A24, SLC25A43, SLC27A4, SLC27A6, SLC28A3, SLC29A3, SLC2A1, SLC2A9, SLC30A1, SLC33A1, SLC34A2, SLC35A3, SLC35F2, SLC38A1, SLC38A4, SLC39A11, SLC39A6, SLC39A8, SLC44A3, SLC45A4, SLC46A2, SLC49A3, SLC4A4, SLC52A3, SLC5A8, SLC60A1, SLC66A2, SLC66A3, SLC6A14, SLC6A15, SLC6A9, SLC71A1, SLC75A1, SLC7A11, SLC7A3, SLITRK6, SMAP1, SMARCA5, SMARCAD1, SMC2, SMC4, SMC6, SMIM14, SMIM5, SMPDL3B, SNAI2, SNED1, SNRPD1, SNRPF, SNX16, SNX30, SNX5, SNX7, SNX9, SOSTDC1, SOWAHA, SOWAHB, SOWAHC, SOX2, SPAST, SPATA2, SPC25, SPHK1, SPINK2, SPINT1, SPIRE1, SPMIP3, SPNS2, SPOCK1, SPR, SPTLC1, SPTLC2, SPTLC3, SQLE, SRD5A1, SRD5A3, SREBF2, SRGAP1, SRM, SRP68, SSTR1, ST14, ST3GAL6, ST6GALNAC1, ST8SIA1, ST8SIA5, STAM, STAM2, STAMBPL1, STARD4, STARD5, STK17A, STK17B, STK26, STK35, STK38L, STK40, STMN1, STMN2, STON2, STOX2, STRA6, STRIP1, STT3A, STX11, STX7, STXBP3, STXBP6, STYK1, SUFU, SULT1C4, SWAP70, SYPL1, SYT16, SYT8, SYTL2, SYTL4, TAB3, TACC3, TACSTD2, TAF15, TAF9, TALDO1, TAS1R3, TBC1D14, TBC1D22B, TBC1D9, TBCD, TBCEL, TBXAS1, TC2N, TDRP, TECTA, TEDC1, TENT5B, TES, TET2, TET3, TFAP2A, TFAP2C, TFDP2, TGFA, TGIF1, TGM4, THOC3, THOC7, TIAM1, TICAM1, TICRR, TIFA, TIMCC, TJP2, TJP3, TKT, TLCD1, TLCD4, TLCD5, TLE4, TM4SF1, TM9SF3, TMBIM1, TMEM123, TMEM128, TMEM14A, TMEM154, TMEM164, TMEM165, TMEM171, TMEM240, TMEM248, TMEM267, TMEM37, TMEM41B, TMEM51, TMEM63A, TMEM63B, TMEM68, TMF1, TMOD3, TMPRSS2, TMPRSS4, TMX3, TNFAIP3, TNFRSF11A, TNFRSF21, TNFSF13B, TNIP2, TNK2, TOM1, TOP1MT, TOP2A, TOR4A, TP53I11, TP53I3, TP63, TP73, TPD52, TPK1, TPM4, TPMT, TPRN, TRABD, TRAF1, TRAF2, TRAF3, TRAF3IP2, TRAF4, TRAF6, TRAFD1, TRAIP, TRERF1, TRIM24, TRIM25, TRIM29, TRIM3, TRIM35, TRIM37, TRIP11, TRIP13, TRIQK, TRPA1, TRPM1, TRPM7, TSC22D2, TSKU, TSLIG1, TSPAN1, TSPAN14, TSPAN15, TSPAN8, TSPEAR, TSPO, TTC39B, TTC7A, TTK, TTLL12, TTLL5, TTPAL, TUBB4B, TUBB6, TUFT1, TXN, TXNDC17, TYMS, UACA, UBAP1, UBASH3B, UBE2C, UBE2E1, UBE2G2, UBE2J1, UBE2J2, UBE2L3, UBE2R2, UBE2V1, UBE2W, UBTD1, UCHL3, UCK2, UEVLD, UGCG, UGDH, UGT8, UHRF1, UNC119, UNC13B, UNC45A, UNC79, UNC93B1, UPK1B, UPP1, USP12, USP3, USP32, USP43, USP53, USP54, USP6NL, UTP11, UTP15, VAMP7, VANGL2, VAV3, VCPKMT, VGLL1, VILL, VMP1, VPS26B, VPS37B, VPS4B, VPS50, VRK1, VSIG1, VSNL1, VSTM2L, VSTM4, VTI1A, VTN, VWC2, WAPL, WASL, WDR31, WDR47, WEE1, WFDC2, WIF1, WNT4, WNT5A, WNT7A, WNT7B, WTIP, WWOX, XDH, XPO6, XRCC5, XRCC6, YAP1, YES1, YOD1, YPEL5, YWHAB, YWHAG, YWHAQ, YWHAZ, ZBTB21, ZBTB7C, ZC3H12A, ZC3HAV1, ZCCHC17, ZDHHC13, ZDHHC20, ZDHHC21, ZDHHC23, ZDHHC3, ZDHHC7, ZDHHC9, ZFAND2A, ZFYVE19, ZFYVE21, ZFYVE28, ZMYND19, ZNF185, ZNF217, ZNF516, ZNF598, ZNF750, ZNFX1, ZNRF2, ZP4, ZPLD1, ZWILCH, ZYX, ZZEF1
